Paper: PMC5867149
Gene lists read by software from the paper's tables and supplementary files (Rummagene). Names were converted to human gene symbols, whatever the organism studied; row order is not kept.

Column: JCMM-22-2071-s003.xlsx-Sheet1-Common_Genes_GEO_vs_DmT_miR-122
Caption: (DIANA‐microT‐CDS). Lists of all overlapped genes from above 5 comparisons are available in Data **S3**  Click here for additional data file
Genes (46): ARFGEF3 ASCL1 CA10 CCDC150 CDH6 DUSP4 EBLN2 EFHC1 ENY2 GALNT12 GATAD2B GPATCH2 GPD1L GRK3 HACD4 HNRNPU KCNJ16 KCNN3 KCTD14 MSRB3 MYB MYO9A NPAS3 PAPPA PEG10 PIEZO2 PLEKHA6 PPARGC1B PTPN1 RNF213 ROR1 RPS6KC1 RSPO1 RUNX2 SAMD12 SCN3B SLC12A1 SOX11 SOX6 SUMF2 SUPT20H TMTC2 TRIM29 TTL VSTM4 ZNF101

Column: JCMM-22-2071-s001.xlsx-DIANA-microT-CDS-Gene_Name
Caption: (B) or level 3 in (A). DIANA‐microT‐CDS predictions for miR‐122 are provided in Data **S1**  Click here for additional data file
Genes (483): ABI2 ACP6 ACSS2 ACTMAP ADAM10 ADAM33 ADAMDEC1 ADAMTS15 ADAMTS2 ADGRB2 ADSS2 AFF2 AGO1 AGTPBP1 AKAP10 AKT3 ALDOA ALG14 ALG3 AMER1 ANKIB1 AP1AR AP2A1 APPL2 ARFGEF3 ARHGAP31 ARHGAP32 ARHGEF35 ARK2C ARL3 ASCL1 ATF6 ATP1A2 B3GALNT1 BACH2 BAIAP2 BATF2 BCL2A1 BCR BEND5 BEST1 BHLHE41 BICD1 BLTP2 BMP1 BPHL BPY2 BPY2B BPY2C BRPF1 BRWD1 C12orf42 C22orf39 CA10 CACNA1C CACNA1E CACNA2D2 CALCOCO1 CANX CBL CBX6 CCDC127 CCDC150 CCDC186 CCDC32 CCDC43 CCDC97 CCN4 CCNG1 CCNYL1 CD320 CD40LG CD83 CD84 CDA CDH6 CHAT CINP CLDN2 CLIC1 CLIC4 CNKSR3 COLEC12 CPM CREB1 CS CTCFL CTDNEP1 CUX1 CWC27 CXCR2 DAND5 DCAF4L1 DCTN1 DDR2 DDX10 DDX42 DEDD DENND2C DFFB DHX38 DLG2 DNAJB7 DNAJC18 DOCK3 DR1 DSCAM DSG2 DSTYK DUSP28 DUSP4 EBLN2 ECE2 ECPAS EEIG1 EFHC1 ELAPOR1 ENAM ENKUR ENY2 EOGT EPO ERCC1 ERICH3 ERN2 ERV3-1 FAM110A FAM117B FAM186A FAM227B FBXL2 FBXL5 FGD2 FGF11 FLVCR1 FMNL3 FOXJ3 FOXK2 FOXO3 FPGT-TNNI3K FUNDC2 GAB3 GABRR1 GALC GALNT12 GALNT3 GALNTL6 GATAD2B GCNT4 GGPS1 GIMAP2 GIMAP6 GIT1 GLB1L GNG13 GNPDA1 GP2 GPATCH2 GPD1L GPIHBP1 GPLD1 GPM6B GPR107 GPR156 GPX3 GRAMD2B GREB1L GRHL2 GRIN2B GRK3 GSTO2 GYPA GYS1 HACD4 HEBP1 HECTD3 HHIP HIF1AN HIF3A HMGA2 HNRNPU HOXA13 HOXB9 HOXC8 HPSE2 HR HSPA1L IFNGR2 IGF1R IGFBP5 IGSF5 IHH IKZF2 IL18BP IL1RN IMMT INTS8 IQGAP1 JADE2 KALRN KAT6B KCNC2 KCNJ16 KCNN3 KCNQ4 KCTD12 KCTD14 KCTD7 KDM3B KIF11 KIF5B KIR2DL1 KIR2DL3 KIR2DL4 KIR3DL1 KIR3DL2 KLHDC1 KLHL20 KMT2A KMT2C KRTAP2-1 LAMC1 LILRB4 LMNB2 LNPEP LPAR6 LRP10 LRP11 LRR1 LRRD1 LTBP2 MAP3K3 MAPK9 MAPRE1 MBNL1 MECOM MED1 MEF2D METTL17 METTL9 MICB MICU3 MIXL1 MMP7 MOB3B MOSPD1 MPV17 MRC1 MRPS11 MSL3 MSRB3 MTF2 MUC17 MYB MYO1E MYO9A MYOZ3 NAB2 NCKAP1 NDRG3 NEGR1 NF1 NFAT5 NICN1 NIT2 NKAIN2 NOL4L NOS1 NPAS3 NPC1L1 NPEPPS NPHS1 NPIPB5 NRM NT5C3A NTRK2 NUDT10 NUMBL OCLN OCRL OLA1 ORAI2 OSBP2 P4HA1 PAK3 PAK4 PAPPA PAQR9 PAX8 PBOV1 PCDH17 PDK1 PDZD8 PEG10 PELI1 PFKFB2 PGLYRP2 PGM2L1 PGS1 PIEZO2 PIGP PIGS PIP4K2A PKM PLCB3 PLEKHA6 PLEKHB2 PLEKHG4B PLXNA2 PLXNC1 POLR1C POU3F3 PPARGC1B PPT1 PPTC7 PRKRA PRMT2 PROK2 PRPF38B PRR23D1 PRR23D2 PTBP3 PTGR1 PTPN1 PTPN23 PTPRB PTPRG PURB RAB3GAP1 RABL2B RALGAPB RASGEF1A RAVER1 RB1CC1 RBL1 RBM43 RBM5 RDH12 RDH8 RFXAP RGS6 RHOT1 RIMBP2 RIMKLA RIMS1 RNF213 RNF24 RNFT2 ROR1 RPS15A RPS6KC1 RRAGC RSPO1 RUNDC1 RUNX2 RWDD4 RYR2 SAMD12 SCFD2 SCN3B SEC14L6 SEC22C SEC31B SECTM1 SEMA4A SERF1A SERF1B SERP1 SF3B1 SFXN1 SGSH SH2D1B SIRPB1 SIX3 SLC12A1 SLC13A5 SLC17A1 SLC25A19 SLC25A34 SLC25A53 SLC29A4 SLC36A4 SLC41A1 SLC7A1 SLC7A14 SLC8A1 SLC9A1 SLCO5A1 SLITRK3 SLMAP SMG1 SMURF2 SMYD4 SOAT1 SORCS2 SOX11 SOX6 SP100 SP2 SPOCK2 SPTLC3 SRF SRSF7 ST6GALNAC4 STAMBP STK32A STMN2 STX16 STX1B STXBP4 SUGP2 SUMF2 SUPT20H SYT3 TBC1D1 TBC1D10B TBC1D22B TBCK TBR1 TCAF2 TECTB TEP1 TFDP2 THG1L TMCO5A TMED8 TMEM121B TMEM213 TMEM216 TMEM253 TMEM47 TMTC2 TMX3 TNRC6A TOB2 TPPP2 TRIM29 TRMT61B TRMT9B TRPS1 TSG101 TSPAN14 TSPAN2 TSPAN7 TTC6 TTL UBA52 UBE2L3 UGGT1 UPK2 USE1 USP42 USP8 VAMP3 VAMP4 VIL1 VPS39 VSTM4 VWC2 WARS2 WDR47 XKR6 ZBTB37 ZBTB8A ZCCHC3 ZDHHC20 ZDHHC24 ZKSCAN1 ZKSCAN8 ZNF101 ZNF124 ZNF213 ZNF280D ZNF331 ZNF430 ZNF532 ZNF589 ZNF614 ZNF626 ZNF714 ZNF724 ZNF827 ZSWIM1

Column: JCMM-22-2071-s001.xlsx-DIANA-microT-CDS-Gene_ID
Caption: (B) or level 3 in (A). DIANA‐microT‐CDS predictions for miR‐122 are provided in Data **S1**  Click here for additional data file
Genes (480): ABI2 ACP6 ACSS2 ACTMAP ADAM10 ADAM33 ADAMDEC1 ADAMTS15 ADAMTS2 ADGRB2 ADSS2 AFF2 AGO1 AGTPBP1 AKAP10 AKT3 ALDOA ALG14 ALG3 AMER1 ANKIB1 AP1AR AP2A1 APPL2 ARFGEF3 ARHGAP31 ARHGAP32 ARHGEF35 ARK2C ARL3 ASCL1 ATF6 ATP1A2 B3GALNT1 BACH2 BAIAP2 BATF2 BCL2A1 BCR BEND5 BEST1 BHLHE41 BICD1 BLTP2 BMP1 BPHL BPY2 BPY2B BPY2C BRPF1 BRWD1 C12orf42 C22orf39 CA10 CACNA1C CACNA1E CACNA2D2 CALCOCO1 CANX CBL CBX6 CCDC127 CCDC150 CCDC186 CCDC32 CCDC43 CCDC97 CCN4 CCNG1 CCNYL1 CD320 CD40LG CD83 CD84 CDA CDH6 CHAT CINP CLDN2 CLIC1 CLIC4 CNKSR3 COLEC12 CPM CREB1 CS CTCFL CTDNEP1 CUX1 CWC27 CXCR2 DAND5 DCAF4L1 DCTN1 DDR2 DDX10 DDX42 DEDD DENND2C DFFB DHX38 DLG2 DNAJB7 DNAJC18 DOCK3 DR1 DSCAM DSG2 DSTYK DUSP28 DUSP4 EBLN2 ECE2 ECPAS EEIG1 EFHC1 ELAPOR1 ENAM ENKUR ENY2 EOGT EPO ERCC1 ERICH3 ERN2 ERV3-1 FAM110A FAM117B FAM186A FAM227B FBXL2 FBXL5 FGD2 FGF11 FLVCR1 FMNL3 FOXJ3 FOXK2 FOXO3 FPGT-TNNI3K FUNDC2 GAB3 GABRR1 GALC GALNT12 GALNT3 GALNTL6 GATAD2B GCNT4 GGPS1 GIMAP2 GIMAP6 GIT1 GLB1L GNG13 GNPDA1 GP2 GPATCH2 GPD1L GPLD1 GPM6B GPR107 GPR156 GPX3 GRAMD2B GREB1L GRHL2 GRIN2B GRK3 GSTO2 GYPA GYS1 HACD4 HEBP1 HECTD3 HHIP HIF1AN HIF3A HMGA2 HNRNPU HOXA13 HOXB9 HOXC8 HPSE2 HR HSPA1L IFNGR2 IGF1R IGFBP5 IGSF5 IHH IKZF2 IL18BP IL1RN IMMT INTS8 IQGAP1 JADE2 KALRN KAT6B KCNC2 KCNJ16 KCNN3 KCNQ4 KCTD12 KCTD14 KCTD7 KDM3B KIF11 KIF5B KIR2DL1 KIR2DL3 KIR2DL4 KIR3DL1 KIR3DL2 KLHDC1 KLHL20 KMT2A KMT2C KRTAP2-1 LAMC1 LILRB4 LMNB2 LNPEP LPAR6 LRP10 LRP11 LRR1 LRRD1 LTBP2 MAP3K3 MAPK9 MAPRE1 MARCHF3 MBNL1 MECOM MED1 MEF2D METTL17 METTL9 MICB MICU3 MIXL1 MMP7 MOB3B MOSPD1 MPV17 MRPS11 MSL3 MSRB3 MTF2 MUC17 MYB MYO1E MYO9A MYOZ3 NAB2 NCKAP1 NDRG3 NEGR1 NF1 NFAT5 NICN1 NIT2 NKAIN2 NOL4L NOS1 NPAS3 NPC1L1 NPEPPS NPHS1 NPIPB5 NRM NT5C3A NTRK2 NUDT10 NUMBL OCLN OCRL OLA1 ORAI2 OSBP2 P4HA1 PAK3 PAK4 PAPPA PAQR9 PAX8 PBOV1 PCDH17 PDK1 PDZD8 PEG10 PELI1 PFKFB2 PGLYRP2 PGM2L1 PGS1 PIEZO2 PIGP PIGS PIP4K2A PKM PLCB3 PLEKHA6 PLEKHB2 PLEKHG4B PLXNA2 PLXNC1 POLR1C POU3F3 PPARGC1B PPT1 PPTC7 PRKRA PRMT2 PROK2 PRPF38B PRR23D1 PRR23D2 PTBP3 PTGR1 PTPN1 PTPN23 PTPRB PTPRG PURB RAB3GAP1 RABL2B RALGAPB RASGEF1A RAVER1 RB1CC1 RBL1 RBM43 RBM5 RDH12 RDH8 RFXAP RGS6 RHOT1 RIMBP2 RIMKLA RIMS1 RNF213 RNF24 RNFT2 ROR1 RPS15A RPS6KC1 RRAGC RSPO1 RUNDC1 RUNX2 RWDD4 RYR2 SAMD12 SCFD2 SCN3B SEC14L6 SEC22C SEC31B SECTM1 SEMA4A SERF1A SERF1B SERP1 SF3B1 SFXN1 SGSH SH2D1B SIRPB1 SIX3 SLC12A1 SLC13A5 SLC17A1 SLC25A19 SLC25A34 SLC29A4 SLC36A4 SLC41A1 SLC7A1 SLC7A14 SLC8A1 SLC9A1 SLCO5A1 SLITRK3 SLMAP SMG1 SMURF2 SMYD4 SOAT1 SORCS2 SOX11 SOX6 SP100 SP2 SPOCK2 SPTLC3 SRF SRSF7 ST6GALNAC4 STAMBP STK32A STMN2 STX16 STX1B STXBP4 SUGP2 SUMF2 SUPT20H SYT3 TBC1D1 TBC1D10B TBC1D22B TBCK TBR1 TCAF2 TECTB TEP1 TFDP2 THG1L TMCO5A TMED8 TMEM121B TMEM213 TMEM216 TMEM253 TMEM47 TMTC2 TMX3 TNRC6A TOB2 TPPP2 TRIM29 TRMT61B TRMT9B TRPS1 TSG101 TSPAN14 TSPAN2 TSPAN7 TTC6 TTL UBA52 UBE2L3 UGGT1 UPK2 USE1 USP42 USP8 VAMP3 VAMP4 VIL1 VPS39 VSTM4 VWC2 WARS2 WDR47 XKR6 ZBTB37 ZBTB8A ZDHHC20 ZDHHC24 ZKSCAN1 ZKSCAN8 ZNF101 ZNF124 ZNF213 ZNF280D ZNF331 ZNF430 ZNF532 ZNF589 ZNF614 ZNF626 ZNF714 ZNF724 ZNF827 ZSWIM1

Column: JCMM-22-2071.nxml--Target
Caption: the down‐regulated genes (≥2‐fold decrease) in human IR tissues using the microarray data from **4**  miR‐122 targets genes that are down‐regulated in IR skeletal muscle and adipose tissueDirectSkeletal muscle (Quadricep, normoglycaemic IR with parental T2D history, Jin et al)SLC12A1PTPN1aZNF101TTLMYBaSkeletal muscle (Quadricep, IR non‐diabetic Pima Indians, Yang et al)PAPPAaPEG10CDH6MYO9AENY2Adipose (Subcutaneous, IR obese, Hardy et al)PPARGC1BRPS6KC1GRK3Adipose (Omental, IR obese, Hardy et al)GPD1LRSPO1TMTC2GALNT12Adipose (Subcutaneous, IR non‐obese, Keller et al)DUSP4a
Genes (18): CDH6 DUSP4 ENY2 GALNT12 GPD1L GRK3 MYB MYO9A PAPPA PEG10 PPARGC1B PTPN1 RPS6KC1 RSPO1 SLC12A1 TMTC2 TTL ZNF101
